Paper: PMC10794762
Source: Rummagene, which extracts columns of genes from supplementary tables. Genes are given as human symbols even where the study used another organism, and not in the table's order.

Column: 973206300191184.nxml-Table_2-Gene
Genes (58): PLA2G1B, PSMB5, CA7, CYP19A1, ALPL, CA4, PTPN1, ACHE, ABCB1, AKR1C3, AR, MAPKAPK5, ALOX5, CA1, DYRK1A, CACNA1H, MET, STAT1, PPARG, SLCO2B1, PGAM1, BCL2, BACE1, ESR2, DPP4, ESR1, DRD2, F2, CTSV, TERT, PTGS1, SNCA, ELAVL3, XDH, PLA2G5, HSP90AA1, GRM5, RXRA, CA2, CACNA1G, CA12, AKT1, XBP1, SERPINE1, RIPK1, APP, DNMT1, RAD52, MAOB, PLA2G10, TTR, FUT7, CYP4A11, PGD, HSP90AB1, RELA, SHBG, HRH3
